Paper: PMC8403145
Gene lists read by software from the paper's tables and supplementary files (Rummagene). Names were converted to human gene symbols, whatever the organism studied; row order is not kept.

Column: v1.xml-Table_1-Gene
Genes (5): GAPDH LPCAT1 LPCAT2 LPCAT3 LPCAT4
